Paper: PMC9162481
Source: Rummagene, which extracts columns of genes from supplementary tables. Genes are given as human symbols even where the study used another organism, and not in the table's order.

Column: Table1.XLSX-PyroptosisGeneSignature-Genes
Caption: Click here for additional data file
Genes (33): AIM2, CASP1, CASP3, CASP4, CASP5, CASP6, CASP8, CASP9, ELANE, GPX4, GSDMA, GSDMB, GSDMC, GSDMD, GSDME, IL18, IL1B, IL6, NLRC4, NLRP1, NLRP2, NLRP3, NLRP6, NLRP7, NOD1, NOD2, PJVK, PLCG1, PRKACA, PYCARD, SCAF11, TIRAP, TNF

Column: Table3.XLSX-pyr_KM_pvalue-GeneName
Caption: Click here for additional data file
Genes (21): CASP1, CASP3, CASP4, CASP5, CASP9, GSDMB, GSDMD, IL18, IL6, NLRC4, NLRP1, NLRP2, NLRP3, NLRP6, NOD1, NOD2, PLCG1, PRKACA, PYCARD, TIRAP, TNF
